Paper: PMC8663782 (part 10 of 13)
Source: Rummagene, which extracts columns of genes from supplementary tables. Genes are given as human symbols even where the study used another organism, and not in the table's order.

Column: jciinsight-6-152288-s099.xlsx-mac_-_COVID_vs_healthy-Unnamed_10
Caption: Supplemental data set 3
Genes (1074): CLEC7A, RPL39, ELOB, PNPLA8, UBA52, PRDM8, XAF1, MAN2B1, IER2, NIPAL4, MT-ND2, CEP170, CENATAC, POM121, LCP1, HLA-DQA1, MEF2D, CBX6, USP3, IDH1, GART, IL1A, RABGEF1, RSRP1, PRMT2, DAZAP2, SLC25A5, CD44, PDLIM1, ERLIN2, NCOA4, NPL, INPP5D, CREBBP, SERPINA1, YPEL5, RRAD, IRF8, MEF2A, FYB1, RPLP0, PTEN, CSNK1D, DAPK1, USF2, SPAG9, PNISR, MT-ND5, CHMP2B, MT-CO2, MAP2K3, IER5, CSRNP1, ZNF263, HCAR2, OTUD5, KIFC3, EIF4H, LHPP, DDX21, SF3B6, AFF1, RPS4X, FKBP8, TRIM8, ETV6, SMARCA4, MARCHF3, TES, TPP1, AIFM2, SERPINB2, PHLDA1, PPP2R2D, NUMB, KLHL21, ACTR3C, HNRNPM, KDM4B, IRAK1, LHFPL2, VSIG4, GOLGB1, ARID5A, DNASE1L1, RASSF5, SGK1, FEM1C, JUNB, SYAP1, MITF, IFT52, PHC2, ALOX5, REL, BEST1, CD300LF, RPL32, SNAI1, H2AZ1, ADGRB1, RNASE1, CNN2, RPL27A, WAC, EIF2A, PER1, MESD, ARHGEF6, STAT3, PLAUR, SAMD9L, SRSF6, FCAR, BRWD3, SIRAL2, VSIR, DDIT4, SLC12A7, RBM26, EXOC4, SEPTIN7, ZSWIM6, OXA1L, KLHL9, HGS, TNIP1, RPS7, TPRN, HLA-DOA, ROCK1, TSC22D3, MAFF, GK, HIF1A, DDX60, MYOF, THOC6, RPS27A, CSF2RA, PABPN1, SOCS3, ARPC3, H2AZ2, COMMD6, TESC, KMT2E, ZNF516, ZMIZ2, PLEK, SPHK1, RPS2, ICAM3, PRLR, GBGT1, GAPDH, PDLIM7, RARA, LYPLA1, RPL22, SPPL3, PDIA6, OAS1, MT-ND3, MYO18A, MAP1LC3B, MTHFR, SEMA3C, PTMA, RSAD2, DSE, BCL2L2-PABPN1, ARHGAP45, GNB1, BORCS7, HIVEP3, INTS6, CCND2, LRG1, LMO2, RPL23, TET2, CORO1B, RPS24, CSF2RB, SCRN2, PSME1, PTPRC, RPL12, SAMD4A, EFHD2, FCER1A, PLK3, LGALS2, MAFK, MTHFS, RHOG, BTF3, CD46, FOSB, TNFSF12-TNFSF13, MXD1, SESTD1, CD300LB, IL13RA1, KCNK7, SIGLEC1, HLA-DMB, RPS18, ABCE1, SIGLEC10, NRG1, TRA2B, SRSF5, TGFB1, NACA, IRAK2, OAZ1, CFAP20, CLIC1, VPS13D, ELMO2, CSF3R, CORO1A, RP2, PABPC1, JMJD6, RPS20, PKN1, LRP1, MT-ATP8, UPP1, EHD1, LY6K, SERPINB8, FCGR2A, RPL30, TNRC18, LRRK2, PCNX1, DDX18, PHF1, TNFSF14, MPHOSPH9, RBBP4, RPS6KA3, RPL24, CFL1, GADD45G, CXCL2, C2, ICAM4, NPC2, ITGB5, CTSD, ISG15, NDUFB10, VHL, PPIF, PFN1, LTA4H, RXRB, HLA-DRB5, DCUN1D3, CCNL1, IER3, ITPRIP, IL6ST, ETS2, CYP2U1, PIK3R5, PNP, MRNIP, RPS25, BLOC1S6, TAGAP, PGK1, RPLP2, PRKACA, SH3KBP1, CLASRP, TKT, LIPN, SMAD7, CERK, IRF1, LPGAT1, SRRM2, EIF3F, PAF1, FCN1, MCL1, MEF2C, AIF1, EHBP1L1, HLA-C, OAZ2, TLR2, PDCD4, BTG2, VDR, RPL6, TREM2, PECAM1, RPS6, YBX1, PPT1, RPL10A, LCP2, TSC22D2, FGL2, PNPLA2, HBEGF, REV3L, TACC3, RB1CC1, CD48, ACTN1, NFKBIZ, TNFSF10, AREG, HNRNPDL, C5AR1, JAK1, PFDN5, NCOR2, RNASEK, SBNO2, IFFO1, RPL28, LILRB2, RPL41, SPSB2, SLC7A5, RPL8, BTG1, CD300A, ZFAND5, FCGR2B, RANBP2, YTHDF3, RPS21, TAPBP, EWSR1, GAPT, MYO1E, ARHGAP9, BHLHE40, CDKN1A, TMEM154, UBALD2, MIDN, POLD4, JAML, HFE, PID1, IFI35, LPXN, DNTTIP2, ATP1A1, S100A9, RPS19, ASH1L, EIF3H, ILF3, LAMTOR4, ST20-MTHFS, KMT2D, SRGN, SASH1, EIF4E, MIDEAS, GATAD2A, WDR26, TUFM, CEP350, GABARAPL1, LILRA1, PLA2G7, MT-ND1, GPCPD1, MT-ATP6, RGS19, PARP9, FPR1, MRPL23, AOAH, TMSB10, MIS18BP1, JMY, ACOT13, PDE4B, DNAJB1, BTG3, STING1, RPS15A, YY1, IFIT1, KLF4, EPB41L3, UBE2J1, FERMT3, CTSS, HRH2, NEMP1, DHX36, DENND3, ICAM1, SLC6A6, SNX18, SCD, S100A4, PSPC1, CDH23, UBXN11, ACTB, TM9SF3, STARD3NL, CHMP4B, MT-CO1, RPL19, IER5L, PINK1, CPPED1, NAGA, MAP3K2, C1QB, IFITM1, SCAF11, LSP1, CD163, NOTCH2, RPLP1, SAT1, CD53, CHML, ARHGAP4, NIN, DDX46, UBA1, SORL1, RPL4, CD1D, CALM1, RTL5, VAT1, TNFRSF1B, RPS3, ARF4, DYNLL1, ITM2B, SUSD6, STK24, QPCTL, NOD2, RELB, JMJD1C, HNRNPA1, CLMN, EEF1A1, ID2, CDC37, AGAP3, ABRACL, RASA3, FCER1G, ARIH1, MACC1, PHACTR1, SYK, TMEM176A, SYNE3, SEPTIN9, RPL31, RPL38, RAP1A, PFKP, MLLT1, ANKHD1, DESI1, FOS, RPL18, H3-3B, ID1, EDEM1, HNRNPK, PLD4, IFNGR1, CITED2, RILPL2, AKAP9, SMG1, HNRNPD, STK35, COXFA4L3, ZFAND3, REXO1, TRIR, PTPRE, LPAR2, NSMAF, MMP12, ARC, WTAP, RPL5, CCL18, TAF4B, RPS4Y1, USP8, ILF2, POLR1F, NT5C3B, UBC, HSPA1A, NIPBL, DUSP1, AKIRIN1, MARCO, CTSB, SMAD3, STEAP4, PCF11, ZYX, LIPA, CACNA2D3, KPNA4, CBX4, ATP2B1, CYBB, TAGLN2, NR1H3, NEK7, TAX1BP1, TRIO, SNRPB, PREX1, MED13L, RUNX2, HERC6, TSPAN14, AGTPBP1, RPL36A-HNRNPH2, SLC45A4, ICOSLG, PRKCB, NT5C3A, ITSN2, FMNL3, KBTBD2, STX11, ACBD6, SLC35B2, RPS3A, IFITM2, OSBPL8, PEA15, SETD2, UBXN6, PLAU, TNFRSF10B, EGR3, RGS2, TMEM273, FOXO3, SPP1, CIB1, NAB1, RPS13, RNF145, ACTG1, TBC1D2B, HCK, AHR, RBBP6, CHD2, EEF1B2, TOP1, RNF24, NKTR, PLCB2, CD83, TMEM176B, VEGFA, TAOK3, ARHGAP31, ABI3, CFP, LATS2, IFIT2, RACK1, ZBTB1, NAIP, ARL4A, FES, RBM3, SRSF3, HSPA1B, DAP, FOSL2, MAP2K6, NEDD9, OTUD1, TFE3, TRAF3, SFPQ, CDC42, USP18, DIDO1, RPL37A, COPE, EIF4B, PARVG, WSB1, TRIB1, UHMK1, TSC22D4, EEF2, CCL8, HLA-DMA, SELENOI, AKAP13, SEC14L1, CLEC10A, EML3, ALDH2, PIP4K2A, COX10, RPL13A, DENND5A, RPL27, RPS11, ARL4D, RNF19B, RPL14, PNRC2, RPL13, TNFAIP3, CCL13, ITGB2, ARPC4, HLA-DPA1, ATP13A3, MT2A, ATP11A, FN1, TOMM7, CLEC12A, UBE2D3, PHB2, PBX2, SERTAD1, OAS3, HLA-DRA, ADNP2, H3-3A, IFI6, RPL9, CLEC4E, CD37, NUCLEOLIN, RPL11, PIM3, NID1, RPL18A, RPL21, NR4A2, SLC43A2, ANXA4, NDRG1, LGMN, EIF3L, LIMS1, ANAPC5, ELK3, SDS, C15orf40, FBRS, PNRC1, CHD1, ADA2, ZNF92, CIMIP2A, ITGA4, FMNL2, CD4, GNAS, GALM, IFI44L, RPS15, PRDM1, POU2F2, CD300E, SLC2A3, RNASET2, DNM2, HIPK3, SULF2, GCA, ZCCHC2, SSBP4, MTG1, GNB2, CCR2, NLRP1, FTL, PHIP, IFIT3, HNRNPA2B1, WDFY3, CXCR4, RAB20, HAPSTR1, ANKRD13D, CSF1R, RPL36, RCSD1, MT-CYB, TUT4, YBX3, BANP, SRSF2, RPL15, PLA2G15, BRK1, RPL29, TRAP1, ITPR2, GNA12, RPS29, P2RY8, ANKRD10, IRAK3, RPS17, MT-CO3, APOBR, PPP1R10, GPNMB, IRS2, WBP11, UBAP1, ARFGEF1, IL1B, ACTR2, ARPC2, E2F3, FCGR1A, RUNX3, RPL34, SRF, MAP3K3, RNF149, BCL2A1, GNA13, MT-ND4, CHCHD2, RPL17-C18orf32, CD93, LYST, GATAD2B, LACTB, RPS28, SERPINB9, SLC7A8, RPS23, ZNF292, NUDT3, H1-4, RNF20, CLEC4A, TRIM25, DDX3X, VMO1, EIF1, RPL17, YWHAZ, LY6E, ZNF791, GLIPR1, RGCC, MAPKAP1, LSMEM1, LPCAT2, ADAM8, CLK1, SCIMP, UBE2R2, B2M, PCBP2, IRF2BP2, MYH9, TIMP1, NAMPT, HLA-DQB1, LST1, RASA4, MS4A7, ZFP36L2, RPL35A, POFUT2, ZFP91, GOT1, MRPS7, UQCR11, IFI27, AQP9, ADGRE2, EEF1G, MSR1, HCLS1, IL6R, GABARAP, CSNK1G2, RBM39, BZW1, ACKR3, CIRBP, DDX5, TCN2, HSPA2, JUND, TMEM134, OAS2, MED29, FAM20A, NFKBID, IRAG2, RLF, BASP1, LILRB1, CD74, ATF3, CYLD, FTH1, NR4A1, KDM6B, ARRDC2, GEM, USP34, ATF6B, UPK3BL1, RPS5, PLEKHA3, KCTD12, BRD2, NOP53, AMD1, NOLC1, SPINT2, PKM, TWF1, HEXIM1, ARID5B, GMIP, ZNF37A, CSGALNACT2, UBL3, MAFG, KLF6, GNAI2, IDS, APOC1, CPM, SLC38A2, CASP4, TMEM123, LAPTM5, NRARP, POLM, MPEG1, B3GNT5, DNAJA2, EMP1, LIMK2, NFKB2, RPL10, HK1, NUP98, IVNS1ABP, ARGLU1, AMPD2, UBB, HLA-E, TOP3B, RPS12, EIF4A1, BOD1L1, MYLIP, ETF1, EIF3E, ANKRD12, IFT20, RIGI, SLC25A37, GMFG, NOTCH1, TRIQK, MS4A4A, ARRB2, DDX3Y, RPS16, LYZ, ZEB1, SKI, UTRN, ADIPOR1, LGALS3BP, POM121C, HLA-DPB1, RPL3, MARCKSL1, LDHA, HSPA6, C2CD2L, SKIL, HERC5, CYRIB, WAS, PPP4R3B, ATF4, GPR84, SCCPDH, GSTK1, JAK3, AIDA, TUBB4B, AKAP17A, WDR1, RASD1, MGLL, ZFP36L1, LY75-CD302, ZNF710, BPTF, HMOX1, ZNF385A, BCL3, TNFSF13, KLF10, CXCL8, DNAJB11, CYBA, PPP6R3, HNRNPF, TMSB4X, ACTN4, MYO9B, RPS27, FAM107B, BMP2K, ZFP36, RBM17, ALDH1A1, ATP6V0B, CSDE1, ANXA2, SH3BP5, OPTN, OLR1, SERP1, VOPP1, F3, EAF1, UBXN1, PAIP2, GPR183, ST8SIA4, TBC1D8, EEIG2, VASH1, MX1, PPP1R15A, ERAP2, ATP5F1E, PITPNM1, RPL35, MYO1F, QKI, SLC38A6, CDC42EP3, SH3BP2, RPS10-NUDT3, DUSP2, EEF1D, CCL2, C3AR1, NFAT5, LPCAT1, RPS14, SCARB2, OASL, CTSL, NEK6, BMF, TGFBRAP1, TMC8, GRB2, COTL1, SAMD9, CD302, NAF1, ADM, PTPN1, SRC, HDGF, NUFIP1, BAZ1A, MS4A6A, GADD45B, HCAR3, XIAP, VCAN, USE1, CHMP1B, TPT1, HLA-DRB1, C1QC, CHN2, SOD2, NEXN, PABPC4, PTGS2, CALR, RUNX1, CPVL, GSTP1, PTP4A2, CD55, EIF4A3, H3-5, MOAP1, KDM7A, PLTP, G3BP2, RPS8, RPS9, RPL23A, TBXAS1, SLC25A40, RPL36A, RCOR1, PXN, SLC25A6, PAG1, ZC3H12A, FHOD1, CXCL3, LAT2, TLE3, RPL26, BNIP3L, GBP5, GLTP, C1QA, ZMIZ1, CD276, SEMA6B, BTBD7, SNAPC1, MAP2K1, HLA-B, RYBP, NFATC1, APLP2, STX3, TOR4A, VASP, DSC2, CD180, PICALM, MAPKAPK2, KMT2C, SERPING1, ATP6V1B2, THBS1

Column: jciinsight-6-152288-s099.xlsx-mac_-_fluA_vs_healthy-Supplemental_File_3_Cell_Subtypes_All_Donors
Caption: Supplemental data set 3
Genes (1194): RPS3A, ANKLE2, CPPED1, PNPT1, NFKBID, GRN, PMAIP1, MED29, RGS1, RPS29, SLC43A2, SLC38A1, CHMP4B, CHMP5, LYZ, EIF1, ATF4, DAP, RNF145, PUS3, IL1R2, BANP, NME1-NME2, MAFG, SERF2, TNRC6B, CALHM6, TACC3, GRB2, CASP7, TTC3, PPP1R15A, TFEC, HOXA5, GSN, FAM228B, RPL21, CXCL8, TRANK1, N4BP1, ATP1A1, CD207, MTA1, PSME1, TMEM120B, ARID5B, TXNIP, PRDM8, GPX1, CPNE1, SERP1, MSANTD3, POM121C, POLR2E, PTGER4, TMEM259, UQCRB, SEC24B, ARHGAP31, OSM, DTX3L, HMGB1, NBAS, CBR1, CCT6A, TPGS1, ZBTB10, NAF1, PLK3, NEXN, DDX3X, WAC, SNX10, SLC35B2, XAF1, KCNQ1, IDS, S100B, IER3, SYN1, DNAJC3, CSDE1, TPT1, GIMAP7, ZMIZ2, TRAFD1, ADAMTS2, RPL18A, MIDEAS, INTS6, HOOK3, SHTN1, S100A4, TOMM20, CYB561A3, GART, RPL30, APOL1, CSNK1D, LAMTOR4, CPSF6, TDRKH, RPL5, BORCS7, PTP4A2, RPS17, CD74, NPM1, EIF2AK3, HLA-DRB5, C12orf57, RHOF, SKIL, GDI2, DYNLL1, VASH1, EIF4A3, PRKAR2A, ZSWIM4, RUNX3, PRPSAP1, PARP9, ZBTB4, DUSP1, VSIR, HELZ2, KLF2, PIM3, ETV6, ARHGAP45, RPL36, USP16, PLCB2, RPS11, IFIT3, SLC31A2, COPE, IER5L, EEIG2, AKAP8L, UBALD2, CMPK2, DHX9, RALA, SPINT2, GPR183, ACER3, IL6ST, ANKRD12, PLAUR, NRG1, NLRC4, HDGF, CIDEB, MYLIP, PLAU, EHBP1L1, SSB, RPL29, KLF10, ZFP36L1, GNA12, TAF6L, OPTN, RBMX, PHB2, PPT1, PI4KA, MT-CYB, DNM2, GPR75, PDGFB, MCOLN2, INSIG1, LDHA, TRIP10, SNRNP25, CASP5, TES, NT5C3A, MAT2B, SELL, EIF2AK2, MBNL1, RBM3, CORO1C, KLHL21, COTL1, RBM26, HGSNAT, RPL37A, EHD1, GTF3A, SAMD9, ZNHIT1, GMEB1, AKAP9, G3BP2, CYB5R3, G0S2, IFITM1, COX6B1, SLC25A37, IDO1, IDH1, UBL3, MROH7, KCNJ2, KLF4, RPL7, STX11, RPS7, HNRNPA1, PFN1, RPL39, EDNRB, MT-ND1, SNAPC1, CCNL1, SIVA1, SCLT1, PPM1F, DENND2D, KPNA4, TRIM22, SNX1, SMARCC1, IFI44, CD274, AMPD2, SLC25A3, NAP1L1, CLEC17A, IFIT5, RPL22, COXFA4, GADD45A, PTPN1, RALGDS, BRPF3, RRAD, RTP4, IL18R1, MIDN, COMMD6, SPP1, HLA-DMA, STK16, ZFAND5, FOXO3, HNRNPAB, FAM193B, IL13RA1, TRA2B, ZNF234, MT-CO3, CHRAC1, DSTN, SNN, TOMM34, TAGLN2, EIF4H, MAP3K3, RPS19, AGAP3, RPS2, CASP3, GOLGA4, SP110, CTSD, SMAD7, H3-5, ARL6IP4, EEF1B2, MYO1F, ATF3, ARRDC2, ASPSCR1, TAMALIN, RPL36A, TMT1B, MARCO, RNF213, HLA-DMB, ARL5A, MAFK, LETMD1, VAMP8, PSMA4, ZFHX3, RBKS, ADNP2, IFIH1, SUPT5H, JMJD6, CNN2, RILPL2, MTHFR, PML, C2CD2L, RPL15, B3GNT5, TBXAS1, SKI, RAB44, CORO1A, TRAF3, SULF2, CAMK1D, MAP2K3, REL, ACSL1, ISG15, FKBP15, RPL36A-HNRNPH2, HIC1, UBB, MTDH, TNIP3, ADAM28, RPS18, SLC20A2, MAP3K7CL, TOR1B, LMNA, SOX4, RPS16, ETV5, ATP2B1, CD300E, THAP2, P2RY8, PDCD4, NCOA7, TMA7, PRPF38B, TKT, RPL35A, NID1, MEX3B, ITSN2, H2AZ1, ABCE1, TNFRSF10B, MT-ATP8, RPL13, SIGLEC1, SCRN2, MED13L, TLE3, APOL2, CCDC88A, MT-CO2, BCL2, ERAP2, FN1, GPR157, XRN1, YPEL3, CCDC50, HLA-DRA, BIRC3, CLIC2, FBRS, DHRS7, PABPN1, IFIT1, PTPRC, LGALS2, RPL41, TNRC18, GNAS, COX6C, RPL17, CYBA, ALPK2, SLC12A9, CCND1, CALM1, EPB41L2, LPGAT1, RNASE1, ZBTB46, ZNF124, ARL4A, DBI, CREBBP, CXCL3, PER2, CLU, TRIM28, RPL24, EIF3L, RASD1, SND1, ZCCHC2, ID1, GLRX5, BCL7B, OASL, GSTO1, ANXA2R, FAM20A, CCL2, BID, NIN, RPL4, IFI27, ZNF331, CD38, UPK3BL1, ZNF469, VMA21, RPL10, ACTR2, FCER1A, SERPINA1, REV3L, NFKBIZ, APH1A, OSCAR, ID2, SGK1, MTG1, GNA13, FOSB, CD37, PSPC1, FYN, RPL27, AIM2, VAMP5, SPATA13, CENATAC, CSNK1G2, IFT52, KCNK6, SPAG9, IRF2, SPHK1, WAS, RPS26, RPS12, BTBD19, PREX1, HMOX1, MRFAP1, EIF4A1, MT-ND2, HINT1, LMNB2, NPL, PXDC1, SDF4, RPL23, PABPC1, CSPP1, RNF13, NFATC1, SMG7, IL7R, IRF8, HEXIM1, DNTTIP2, STOM, MARCHF1, GATAD2B, ATP10A, TPM4, SCARB2, CDKN1A, ATRIP, CST3, RAB22A, OAS3, NUDCD1, EEF1G, LGMN, DICER1, RYBP, ZC3H12A, MPEG1, SIRAL2, DHX58, CSRNP1, NR1H3, STXBP1, SFPQ, STING1, CARMIL1, HBB, YBX1, GPR35, SERBP1, PRMT2, GBP4, PLXNA1, IER5, SLC25A16, FPR2, NRARP, RPS6, NAPSA, AVPR2, ACIN1, MT-ND3, SERPING1, LHFPL2, DEF8, C1GALT1C1, NDUFB10, METTL23, LDLRAD4, MEF2A, HBEGF, CTNNBL1, CCL3, AGO1, MT2A, DDX5, PLD4, DBNDD2, GSTP1, CPLANE1, APOBEC3A, RPS14, EGR1, TRIM8, ICAM4, TNF, CGAS, BPTF, HNRNPU, CD69, MT-ATP6, MOV10, PPIF, CBX6, TNFAIP3, HCAR3, MS4A7, ADK, SPEN, APRT, SPATA21, ASCC2, HLA-DOA, ARHGAP25, STAT2, SF1, OAT, PKIB, FSCN1, TFRC, GPR34, IVNS1ABP, PLA2G7, BCL2L2-PABPN1, SCML1, LYPLA1, SLC25A25, SERTAD1, MAP1LC3B, KMT2C, CAMK2G, STAT1, CDC42, GNAI2, SHFL, PCF11, NUCLEOLIN, B3GALT4, BCL3, ZNFX1, CBX4, CHMP1B, DESI1, RPL26, NEDD9, EPB41L3, MAPKAP1, ETV3, PPHLN1, RPL34, RNF141, DAZAP2, CD300LB, RPS4Y1, CHCHD2, EPSTI1, TRIM38, DSC2, TACC1, HAUS7, CFP, GBP1, RBM39, TRIM5, PFKP, HESX1, PLAC8, OAS1, DDX60L, CTSL, AHR, NFKB1, MTMR10, ARB2A, RPL32, LRP1, SP100, MAFF, TGFB1, PEA15, RAP1A, CHD2, RPS9, MYADM, TSC22D2, SLC25A6, FMNL3, MT-ND4, MAP4K1, MKKS, JUNB, ATP6V0B, CDC42EP3, GPCPD1, DDX46, SF3A3, SLC12A7, SQSTM1, IFI6, RPL6, ISOC2, RPL12, UBE2R2, ADAR, RPS15, EXOC4, FCGR3A, TRMT1L, SQOR, TCN2, GADD45G, ADAM8, RSL1D1, ITGA4, LILRA6, RPS21, APOL3, PHLDA2, MAP3K2, MAN2B1, HNRNPM, UBA52, ARL4C, LPCAT1, BATF2, TNFSF13B, GBP5, CSF2RA, DDX18, SLC25A33, ETS2, GEM, RNF167, WTAP, MMP19, EGR2, GPX4, ARC, RPL14, IRS2, TMSB4X, MAP2K7, RPL35, RPS20, CD101, BTF3, SPTLC2, DNAJB11, BACH1, UQCR11, RPS13, CNP, POLR2B, CYRIB, TLR10, RBPJ, EFL1, SNX9, CCR5, SCCPDH, SRRT, YPEL5, PSMB9, NCOR2, RPL13A, LAT2, NEK6, NDRG2, NUB1, RPL10A, SCP2, CREBL2, WDR45B, OSBPL8, TMC8, FOS, RPL9, FCGR3B, HNRNPA3, CXCL10, RB1CC1, CD80, USP18, CD83, PNPLA8, C5orf63, SNTB1, CEP131, USF2, MS4A4A, IRAG2, EIF4B, DENND3, CCSER1, FKBP8, ARHGEF3, RPL7A, IL6R, ATP6AP2, CFAP20, FFAR2, CXCL9, PNP, ACP2, RPS27, CTDNEP1, RSRP1, IPO5, HLA-A, BMP2K, OTUD1, HCK, SAMD4A, WWC2, RPL18, CCL8, PHACTR1, NOP53, SNAI1, ILF3, CD163, TMSB10, GABARAPL1, ZDHHC13, PTMA, HCFC2, SEC14L1, GRAMD1A, DMXL2, FMNL2, KMT2E, TIAL1, TDRD7, USP12, NCF1, OXA1L, CPVL, ISG20, PDE4B, RPAIN, PARVB, HLA-DPB1, SLA, VEGFA, HAPSTR1, PTEN, RIMOC1, PABPC4, CES1, GLIPR1, RASSF5, ERCC3, ITPR2, RAC1, FAS, IL1B, TRIM39, AMZ2, EREG, IDH3A, POC1B, FOXN3, FRMD4B, PARP12, ST3GAL5, MAPKAPK2, CLK1, GLA, IFI16, ZNF93, TMEM140, TRAP1, MREG, RPS3, HERC5, DAPK1, TGM3, TVP23A, IL27, OAS2, PINK1, CD55, MYO9B, PLIN2, SBNO2, ADD3, ZNF791, SEMA6B, PTGS2, ZC3H12C, RANBP2, CACNA2D3, WDFY1, UBE2L6, RPS15A, POLE3, TXNRD1, RBBP4, PARM1, RACK1, LYRM7, IFIT2, CD164, HLA-DQB2, UCK2, ZNF747, NFKBIA, FAU, IL23A, CD44, DPP9, RPS27A, MX1, CLEC7A, KIFC3, CD4, ANKRD28, PICALM, RTN1, IFI44L, RPS24, AIDA, SEPTIN9, ZFP36, EFHD2, PNRC1, ICAM2, SLC27A3, PRKACA, KDM6B, RIGI, GADD45B, P2RY1, TOMM7, PIM1, RPL8, NOTCH1, CLEC4D, SMS, CXCL2, SLC25A5, HNRNPC, LSMEM1, COX8A, SEPTIN7, HNRNPA2B1, MSR1, EEF1D, ABI3, RARA, SRSF2, INPP5D, MAP2K1, UBA1, NEMP1, ARL4D, AKIRIN1, GNAQ, BOD1L1, LY6E, RPL19, TFPI, GIMAP4, CCND2, HAS1, APOBEC3B, CKLF, IMPDH1, ATP5F1E, GRK2, CD48, HNRNPA0, GATAD2A, ANO8, DDX3Y, GET4, FCGR2B, NUP98, CIB1, RPS10-NUDT3, RRAS, GAPDH, JAKMIP2, POLR1F, ASXL1, PPM1K, STAP1, SLC46A2, TPRN, BTG1, PLA2G15, NDUFA2, ZFP36L2, RPLP2, CORO1B, IL1RN, SLC38A2, CHD3, SRSF6, EDEM1, SRSF3, RPS4X, SCAF11, XRCC6, HNRNPK, VASP, CARD9, ZMIZ1, NR4A3, CTSB, SPNS3, NME2, UBC, ACTN1, SRSF5, ERGIC1, UBL5, CDC37, KLF6, PLPP3, ATAD3A, NR4A1, RPS25, DYSF, PGK1, MOCS2, HERC6, GLRX, NUDT3, DISC1, IRF7, ACOT13, ANKRD10, TSC22D3, RPL27A, AGL, VOPP1, JUND, TGIF2, SEC61B, SERPINB9, NDUFS7, BHLHE40, ARL6IP5, HFE, ZBP1, PSMA6, NFKB2, FABP4, PEX5, ERN1, HCAR2, SH3KBP1, ICAM1, ATP5PF, NFE2L2, IL1A, SOCS3, DNASE1L1, GCH1, CHML, RNASEK, MX2, OGFRL1, HLA-DRB1, CITED2, RCSD1, CD1E, DAZAP1, HNRNPDL, ZFP91, TUFM, NIPAL4, APOL6, RAB5C, EIF3E, NAGA, SET, REPIN1, TESC, ALDH2, PIP5K1B, TWF1, POGLUT1, CCR1, CFL1, RPL38, IER2, HSPA2, C2, BRD2, VIM, RSAD2, NFATC2, DGKD, KHSRP, ATP11A, TRABD, MID1IP1, KLHL9, FTH1, ELMO2, LIN7A, CLEC10A, HSPA8, HSD17B12, NR4A2, ICOSLG, PLEK, DUSP2, AZI2, JUN, VMO1, PCBP2, RIN2, MT-CO1, IRF2BP2, RPS5, IFT20, PDAP1, HP1BP3, C5AR1, CD1C, ARGLU1, CLEC4A, LAPTM5, RPS28, MZT2B, IFI35, ITGB2, BLZF1, TRIP6, TNFSF10, CNNM2, TUBGCP2, ZCCHC24, CST7, ZBTB1, LIMS1, RPLP0, RGS14, TNFAIP6, P2RX7, UFM1, CYLD, RPSA, CD302, AREG, MRPL23, SNRNP70, CNOT10, EIF3I, RPS8, TNK2, JAML, JMJD1C, LBR, PPIA, FLNB, CMKLR1, VPS51, MICAL2, LILRA1, RNASE2, HLA-DQA1, SORL1, LARS1, PPBP, NBN, DYNLT1, NACA, PANX2, H2AC6, ANKRD22, IFITM3, MKNK2, F13A1, BICC1, RASSF2, FMC1-LUC7L2, COX4I1, TMEM14C, SEPTIN10, EEF1A1, LGALS3BP, KCTD14, ZSWIM6, ENSA, TUBB4B, DYRK3, HSH2D, LSP1, LST1, RNASET2, ARPIN, SLFN5, PSMB4, RGCC, MARCKSL1, CKAP4, TMEM106A, SCARF1, YY1, YBX3, TPCN1, EIF3F, RPL17-C18orf32, MPV17L2, SOD2, PFDN5, RPLP1, CTNNAL1, HLA-DQA2, B4GALT1, TREX1, ACOD1, HLA-DQB1, BLTP2, RPS23, BLOC1S6, DPP8, ARF4, RGS2, PER1, PARP14, SNX2, HEG1, EIF4E, TAOK3, H3-3A, ANAPC5, GBP3, HLA-DPA1, CERK, DDX21, RPL11, CHMP2B, MYOF, ELOB, DDX60, MIOS, MRNIP, BMF, CXCL11, PMF1, JMY, CXCR4, EEF2, NCOA4, ITPRIPL2, ETF1, RGL1, MT-ND5, GLUL, ZNF296, SAMD9L, OAZ2, MLLT6, ARHGAP12, ROCK1

Column: jciinsight-6-152288-s099.xlsx-mac_-_fluA_vs_healthy-Unnamed_5
Caption: Supplemental data set 3
Genes (613): CD82, EIF4B, TMSB10, TNFSF10, ITGB2, RPL6, DDX3X, RCHY1, CYBA, SULF2, RPS8, BORCS6, TRIM22, CD93, IFIH1, RPL13, RPL7, TRABD, IMPDH1, IFI6, GNAS, BCR, TMEM140, CASS4, HEG1, SPTLC2, HDGF, FFAR2, WARS1, SNAPC4, CD274, HCK, RPL9, RPL41, RPL19, GDAP2, PNPT1, RASGEF1B, NIBAN2, IFI44, MARCHF2, RPL13A, TSG101, RAB31, PLCB2, MIOS, ZFP36L1, MRPL1, GBP3, POR, HERC5, ADAR, THAP12, XRN1, SLC25A3, CD38, SF3B1, HNRNPA1, EHD1, LETMD1, AGO1, HNRNPK, FES, MT2A, TAF5, RGL1, OSBPL2, GNAI2, PIH1D1, LIN7C, RPL4, SRSF6, GGA1, ACAP2, CD44, LHFPL2, SYNGAP1, TMBIM4, USP16, TBL1X, BLZF1, TESC, NDUFA2, MBNL2, CSPP1, ASXL1, CAPN10, APOBEC3B, REL, EEF1B2, RSAD2, RPS3, RPL23, GMFG, EIF1, PTPN22, IDO1, CASZ1, PPIF, SLC39A8, IER3, CFP, IDS, XRCC6, LDHC, LYZ, HBEGF, RPS14, ST7, CD1D, GBP5, NBN, OAZ1, XAF1, GLIPR1, IRF2BP2, IFIT5, GTF3A, SKI, CXCL11, AIF1, SEPTIN9, RPLP1, HNRNPM, PDS5A, CALHM6, AHR, ILF3, OASL, RPAIN, TUFM, ZFP36, ABHD13, RPS24, RPS21, GPR75, RPS5, RPS27A, RARA, CHST6, SARAF, OS9, SPOPL, LRPAP1, PXN, MAF1, SLC38A2, HLA-DRB5, SH3KBP1, TPCN1, RPL11, GBP4, TAP1, RAB44, DDX18, CXCL2, ARL4D, IER5, OAS2, IFITM3, MTHFR, ABHD5, RAP1A, RPS3A, IFITM1, NDUFB10, ABCE1, GAPDH, MARCHF7, FOSB, ARHGAP25, CAMK2G, NSUN2, RPS4X, NR4A2, ZNF124, UBA52, CD244, MT-ND4, ID2, GCH1, IRF7, APBB3, ABHD2, UBE2R2, DPYD, RPS23, BOD1L1, SORL1, RIPK1, GAPVD1, CARMIL1, COPS9, AGTPBP1, APBB2, S100A9, RPS6, PLEK, CD302, TAF6L, SRSF3, CERK, THBS1, EEF1G, CD9, MARCKSL1, PRELID1, SPART, JMJD6, CLK1, ICOSLG, TUBGCP2, ARRDC2, EIF3J, KMT5A, CPSF2, RPL32, CTDSP1, TMEM160, PCSK5, IL4I1, TM9SF1, RPUSD1, SEPSECS, MRTFA, TBXAS1, GIMAP4, EPOR, DTX3L, PRKAR2A, GADD45B, TRAF7, ASPSCR1, NCOA7, NT5C3A, REST, DUSP1, NBAS, RPL30, GRHPR, LRG1, DSC2, OPTN, LRP1, MTMR10, RPL29, MT-CO3, GBP1, HSD17B12, PARL, GDE1, TSPO, IRS2, VAMP5, LAPTM4A, TMED1, OAS3, RPL21, SLC12A9, TPT1, PLP2, IFIT3, AHCTF1, ARAP1, RNF166, PPM1F, RPL12, CCL2, RPS28, ANO8, SRA1, PITHD1, SAMD9L, MBNL1, ACSF3, CXorf38, MTREX, CPEB4, GRK2, PPP3CA, ITCH, DDX60, CD80, TNFAIP8, MYO7A, HCLS1, TRIM8, TRAFD1, PECAM1, RNF213, B4GALT5, ZCCHC24, RPL18A, SNU13, ACOD1, PTPRE, SNAI1, VCAN, MT-ND5, RPS11, TNFRSF10B, ATG4B, PARP14, RPSA, HNRNPA0, LST1, PICALM, GET4, TMSB4X, GNG2, ACTR2, TNFAIP6, FYN, SSH2, COTL1, IFI27, TNFRSF10D, BRPF1, FGR, RNF141, CD81, PTTG1, ARPIN, OSM, CDC14A, TMEM170B, ICAM3, DEF8, NAP1L1, COX8A, TOMM20, RPS25, RPL27A, PPM1K, FNIP2, TFEC, ZNF211, EEF1A1, SLC46A2, RUNX3, AKAP8, ALOX5, H3-3A, PTGS2, RPL39, GNA15, KLHL8, MT-CYB, C5AR1, RPL5, FMNL2, BRD2, SLFN5, LAP3, SF3A3, RIOK1, FCGRT, MT-CO1, MT-ATP8, GBP2, ATF4, DPP8, YPEL3, DYNLT1, USP18, DGKD, CD14, PAPOLA, S100A4, NEK6, RPL22, IRAG2, NR4A1, DAZAP2, ZNF639, IFI44L, RAC1, LYSMD2, RPLP0, IQGAP1, ZFP91, CCL4, CCL20, RPS12, WDR33, MS4A4A, NOTCH1, PTP4A2, ADGRE2, LSP1, EEF1D, RALGAPB, JTB, HLA-A, CHD2, STK11IP, RPS18, GIT2, RITA1, STAT1, KYAT3, MT-ND2, MEPCE, CXCL9, SCARB2, CTBP2, COXFA4, MAPKAPK5, CSRNP1, HP1BP3, SERPING1, CHD3, SPSB3, RPS15A, DCAF5, CD4, JUNB, APCDD1, DUSP2, TAGLN2, CTSL, CFAP97, GPR31, FXYD2, SAMD9, SLC43A2, NBEAL2, ZNF234, RPL35A, BHLHE40, NEMF, RPL34, SLC11A1, TACC3, ROGDI, CTSS, RPL15, MT-ND3, NUDT3, GRB2, RPS7, IRAK3, HNRNPDL, SAP130, RRP15, IL1RN, RPS10-NUDT3, LAPTM5, LGALS3BP, CXCL8, SH3BGRL3, TRAF1, S100A6, CXCL10, NFKBIA, PID1, OAS1, TGOLN2, EREG, APOL6, FCN1, DPEP2, IFNAR1, RPLP2, RACK1, NOP53, RASSF2, FCGR3A, MX2, KCTD17, MT-ND1, BCL3, ANPEP, MAP3K20, RGS19, FRMD4B, TMEM87A, HNRNPA2B1, ARL8B, PGK1, CCL8, NEBL, MAP3K3, ZNFX1, RPH3A, GADD45G, CPNE1, VASP, FCAR, TLE3, ETV3, SLC36A4, JUN, KCNQ1, IDH3A, FAM133B, IL1B, PFDN5, RIGI, APOBEC3A, FOS, RPS16, CCR5, LAMTOR1, MYOF, AMPD2, SLC25A6, RPL10, ZNF331, HEXIM1, ISG15, USP3, CD55, FSIP1, GSN, GSTP1, TOM1L2, RPL10A, RBM39, EPSTI1, PDE4B, IFIT2, ARHGAP45, CST3, MT-CO2, RPS2, LSMEM1, PEX16, RPS9, MT-ATP6, ESRRA, POLR2B, CNBP, RGS2, H2AC17, TKT, MX1, PABPC1, BCLAF1, G0S2, CLEC4A, ADAM8, SRRT, HINFP, HELZ2, MYO1F, RIN2, FAR1, NIN, FAM120A, SIPA1L1, PHYH, IER2, PDAP1, MMP9, TNFSF14, RPS13, PDE8B, NUP214, TFCP2, IRF1, MPEG1, KCNJ2, SH2B3, CPPED1, MOCS2, WAC, ZNF148, SYNCRIP, RTCB, EFHD2, CHPF2, ISG20, SND1, TRIM11, TRANK1, FPR1, COX4I1, STRAP, RPL36A, ANKRD22, IFIT1, CCAR2, NDUFS4, RPS27, SLC24A4, CHRAC1, QSOX1, SIGLEC1, RBM3, SLAMF7, EXOC3, CMPK2, IVNS1ABP, VSIR, PNN, APEX1, SEC13, EEF2, MARCKS, CDIPT, SET, CLMN, REPIN1, EHBP1L1, JAML, UBL5, MIDN, PPA1, RPL17-C18orf32, PSMB9, CORO1A, APLP2

Column: jciinsight-6-152288-s099.xlsx-mac_-_fluA_vs_healthy-Unnamed_10
Caption: Supplemental data set 3
Genes (655): ZCCHC2, PPT1, BAG3, DDX46, NPM1, TUBB4B, KMT2C, ROCK1, HERC5, CNN2, CCL3L3, GAPDH, PML, ACOD1, RPL35A, PTP4A2, MYOF, RGL1, YPEL5, APMAP, ACTN1, MT2A, CXCL3, LHFPL2, PEA15, BCL3, MYLIP, LILRA1, RPS26, GEM, NSMCE1, TNIP1, RPS8, ANKLE2, ABCE1, RPS19, PNRC1, ARHGAP31, SNRPB, RPL39, VAMP5, RPL30, B3GNT5, OTUD1, HLA-DRA, RPL29, EGR3, COTL1, SP110, SPINT2, PSPC1, PRMT2, COX10, SIAH2, PHB2, NFKBIZ, CITED2, RNASE1, PLEK, SBNO2, DDX60L, ARHGAP45, IRAK2, TNRC18, ATP5F1E, SCIMP, HCAR2, YBX1, EIF4B, LY6E, MS4A4A, IFI27, LGMN, PXDC1, ELMO2, RPL23, UFM1, RPL13A, SOD2, NFKB1, RAB4B, SLC38A6, RASSF5, HSP90AB1, HLA-DQB1, GIMAP4, MAP3K3, SIVA1, RPL14, CHMP2B, RSAD2, MT-CYB, NOTCH1, DHX58, LIN54, LAIR1, EIF3E, RPLP0, HLA-DQA1, EIF3F, NAP1L1, NRG1, RPS28, RPS20, MBNL1, HCAR3, IRS2, RACK1, NT5C3A, RYBP, TRAF1, PLD4, RBBP6, CXCL8, RPS14, RIN2, MAP1LC3B, RPL9, ANKRD28, RPS7, DICER1, RBPJ, OPTN, MLKL, RPL13, BASP1, NCOR2, CLEC10A, CCL3, RPS4X, MT-ATP6, EIF4A3, TUFM, EIF4A1, DAP, EEF1D, HLA-DMA, TRA2B, DNAJC3, VMA21, SLC38A1, VASH1, RPS24, PNPLA8, TMEM176B, HMOX1, TMSB4X, CDC42EP3, NOP53, IER5, F13A1, ARL4D, REL, RPL17-C18orf32, PPP1R15A, RPL36A-HNRNPH2, SERPING1, TRIM22, AHCYL1, EIF1, ZNF516, HLA-DPA1, IRF8, GNL1, DUSP1, USP18, CLIC2, MMP12, IL1B, HSPA2, DTX3L, RPL10, AKAP9, SIGLEC1, ZBTB4, CCND2, MT-ATP8, NR1H3, BICC1, ITGA4, FCER1A, BANP, RPL38, HLA-DQB2, RPS2, RPL18, PSMB9, TNFRSF12A, GADD45G, CYBA, CDC37, IFI44, TOMM7, PHLDA2, ZNF697, KLF6, TXNIP, RPLP2, RPS3A, GLIPR1, HELB, DYSF, RASD1, FOSB, CD302, BRD2, DDX3X, ALDH2, CPVL, ARB2A, INPP5D, YBX3, KIFC3, CHML, KLHL21, DAPK1, RPL24, PRDM1, EIF2AK2, JMY, RPLP1, RNF20, SLC25A6, RPS27A, RPL37A, P2RY8, CXCL2, FCGR2B, CD1E, H3-5, CDKN2B, CLK1, FN1, CHD2, NR4A1, G0S2, DNM2, SERBP1, ERAP2, RPS3, EREG, HLA-DOA, HBEGF, NUP98, INSIG1, CCL8, ATF4, PPIF, IFIT5, GIMAP7, WTAP, AHR, GART, XRN1, STAT1, AMPD2, KDM4C, AREG, CENPU, TNF, FTH1, PMAIP1, MAP2K1, RHOF, MAP3K7CL, RNF213, SLC25A25, MT-CO3, SAMD9L, MTHFR, IL6, TNFRSF10B, STING1, RPL26, JUN, MAPKAPK2, HNRNPA1, FCGR3A, PIP5K1B, DSC2, MT-CO2, ZFAND5, RIGI, RGS1, CDKN1A, COMMD6, SEMA6B, EPSTI1, OGFRL1, DOT1L, RPL5, ZC3H12A, EFHD2, RPS10-NUDT3, KDM6B, CSF2RA, OAS3, TSC22D2, IL23A, ZMIZ1, EEF2, OASL, RGCC, MAT2B, HLA-DRB5, GADD45B, FKBP8, CAT, ACTR2, UBA52, GLUL, SGK1, CCL2, RPS13, CORO1C, TFRC, CD38, DYRK3, SOCS3, OAS2, IDH1, TMSB10, KLF4, EEF1A1, DDX21, CD163, RPL18A, ITPR2, PKN1, CHMP5, HLA-DMB, RB1CC1, JAML, PLA2G15, NR4A3, ADAM8, SYAP1, RPL11, TAGLN2, MIDEAS, SERP1, EEF1B2, H2AC6, CSRNP1, CD48, UBC, SLC2A3, SRGN, HSH2D, ZFP36, SNAI1, RPS21, PABPN1, TNFSF15, NEXN, BLOC1S6, WDFY1, CLU, DBI, CTNNAL1, ICAM1, SAMD4A, NPL, POLR1F, JMJD1C, DNAJB1, TRERF1, RPL21, IER5L, CD83, BCL2L2-PABPN1, UBB, ANKRD10, IL13RA1, CHMP4B, IFI6, SLC25A5, TKT, TAPBP, GHRL, UBA1, MAFF, RPS23, PTGER4, RPS17, PTMA, HSPD1, PHACTR1, TCN2, SEC14L1, EIF3L, RPS16, METTL15, ISG15, PLA2G7, EDEM1, MZT2B, RPL10A, RPL36, NFKBIA, ISG20, NAMPT, LDHA, RPL36A, DUSP2, MARCKSL1, RPL6, HNRNPC, GATAD2A, DESI1, NCOA4, ERCC3, STAP1, MAFG, EFL1, GSTP1, KLHL9, OAT, PARP14, RPL12, IFITM3, CCDC50, RPL22, HERC6, PABPC4, RPS15, MT-ND2, LYZ, RPL4, TLR8, HLA-DPB1, HNRNPM, SDF4, ANXA4, MLLT6, IFI16, DDIT4, PDE4B, BHLHE40, SQSTM1, H2AZ1, JUND, SMARCC1, MGAT1, NUCLEOLIN, ANAPC5, MS4A7, KPNA4, RPL8, HNRNPDL, HDGF, FAM20A, SLC38A2, IL1A, TNFSF10, VMO1, SULF2, RPL27A, GRN, RPS9, SLC43A2, CD55, MAP2K3, IFIT2, RANBP2, BNIP3L, PRKAR2A, LGALS2, SAMD9, DDX3Y, MYADM, CTSD, RPL35, FPR2, IL1R2, BIRC3, PNP, RPL34, NAF1, RRAD, UBL3, FOS, PTPRC, ZBTB10, TAMALIN, SH3KBP1, ATP6AP2, IER3, TAOK3, TRIM5, GNAS, SNX9, RPL15, SPP1, RPS29, IFIT3, SERTAD1, NUDCD1, SFPQ, ARC, PLAU, STX11, COPE, ETF1, RPS18, CD74, LDLRAD3, SLA, IFIT1, SMAD7, SCARB2, TCF20, HNRNPAB, RPL19, H1-4, SPTLC2, PFDN5, RPL41, PAF1, ALDH1A1, FMNL2, ETS2, MX2, DDX60, PLAUR, SLC12A7, HIC1, ST3GAL5, HELZ2, VAT1, TNFAIP3, CYLD, RPS12, OAS1, CTSB, AIDA, IFIH1, RPS5, THAP2, AUTS2, LPCAT1, RPL32, CTSC, VMP1, KLF10, PCBP2, ZSWIM4, CD4, SEPTIN9, ADAR, H3-3A, ID2, SLC35B2, RPS15A, ARHGAP25, NR4A2, PABPC1, GADD45A, MID1IP1, SPNS3, CMKLR1, ITGB2, TGFB1, APOBEC3B, PGK1, PARP9, CACNA2D3, ITSN2, MT-CO1, LST1, RPL27, USP12, HLA-DRB1, MT-ND1, NDUFB10, PTGS2, HNRNPA2B1, NIPAL4, LPGAT1, APOBEC3A, XAF1, MT-ND3, MACC1, CSNK1D, ACKR3, HLA-DQA2, IFITM1, MT-ND5, JUNB, PTPN6, IFI35, CXCL9, ATF3, CCR1, POLR2E, SENP6, SPAG9, CPM, IFI44L, RPS11, NACA, IER2, DYNLT1, RILPL2, CTSL, CHMP1B, NRARP, BTF3, VASP, SLFN5, ANKRD22, TWF1, BTG1, EEF1G, TPT1, SERPINB9, PRKACA, LBR, ACP2, ICAM4, BAZ1A, RPS6, NFKB2, GPR183, RBM3, ARGLU1, CD44, OSBPL8, ALPK2, SLC7A8, ID1, GIMAP6, CCL20, ATP2B1, AGAP3, HBB, DYNLL1, RUNX3, LGALS3BP, MTDH, MAP4K1, MT-ND4, JAKMIP2, RPS25, TRAP1, OAZ2, PTPN1, EHD1, RPS27, RGS2, CMPK2, MX1, VIM, ARF4, SRSF2

Column: jciinsight-6-152288-s099.xlsx-mac_-_fluA_vs_healthy-Unnamed_15
Caption: Supplemental data set 3
Genes (14): MMP19, PTGER4, IFI27, USP6, CD300E, CXCL9, CXCL11, HLA-DRB5, CXCL10, CCR1, FOSB, ASPH, CTSL, HSPA1A
